Gene lists read by software from the paper's tables and supplementary files (Rummagene). Names were converted to human gene symbols, whatever the organism studied; row order is not kept.

Genes (6): CHRDL1, COL7A1, GAL, JUP, MSLN, SPP1
Column: BMRI2022-6860510.nxml--Gene
Caption: LUSC progression. The functions and information of the six hub genes are described in **Table 2**  The information and functions of the 6 hub genesSPP1COL7A1JUPGALMSLNCHRDL1

Genes (512): A2M, ABCA12, ABCA3, ABCA6, ABCA8, ABCB1, ABCC5, ABI3BP, ACADL, ACTL6A, ACVRL1, ADAM12, ADAM23, ADAMDEC1, ADAMTS1, ADAMTS8, ADAMTSL3, ADCY4, ADH1B, ADH1C, ADH7, ADIRF, ADRB2, AGER, AGTR1, AIM2, AKAP12, AKR1B10, ALDH3A1, ALDH3B1, ALDH3B2, ALOX5AP, ALPL, ANGPT1, ANLN, ANOS1, ANXA3, AOC3, AOX1, APOBEC3B, AQP1, AQP3, AQP4, ARHGAP29, ARHGAP6, ARHGEF6, ARRB1, ASPA, ASPM, ATF3, ATP11B, ATP1A2, AURKA, AURKB, B4GALT4, BARX1, BCHE, BCL11A, BIK, BIRC5, BMAL2, BMP2, BMP7, BTNL9, BUB1, BUB1B, C1QTNF7, C1orf74, C4BPA, C7, C8B, CA12, CA3, CA4, CA9, CACNA2D2, CADM1, CALB1, CALCRL, CALML3, CAPN3, CASQ2, CAV1, CAVIN2, CBLC, CCL2, CCN1, CCN5, CCNA2, CCNB1, CCNB2, CCNE1, CD34, CD36, CD52, CD93, CDC20, CDC6, CDCA2, CDCA7, CDCA8, CDH19, CDH3, CDH5, CDKN3, CDO1, CDT1, CEACAM6, CENPA, CENPE, CENPF, CEP55, CFD, CFP, CH25H, CHEK1, CHRDL1, CIMIP1, CKS1B, CLCA2, CLDN1, CLDN18, CLDN5, CLEC3B, CLIC5, CNTN6, CNTNAP2, COL10A1, COL11A1, COL17A1, COL1A1, COL3A1, COL4A3, COL5A2, COL7A1, COX7A1, CPB2, CPM, CRABP2, CRIP2, CSF3, CST1, CSTA, CTHRC1, CTSH, CX3CR1, CXCL13, CXCL14, CXCL6, CYP27A1, CYP4B1, CYYR1, DAAM2, DACH1, DAPK1, DAPL1, DENND3, DEPDC1B, DES, DLC1, DLGAP5, DLX5, DMBT1, DPYSL2, DSC2, DSC3, DSG2, DSG3, DSP, DUSP1, DUSP9, DYNLRB2, EDNRB, EFEMP1, EIF4EBP1, EMCN, EMP2, ENPP4, EPAS1, EPHB3, ERO1A, ESPL1, EXO1, EZH2, F10, F8, FABP4, FAM107A, FANCI, FAP, FAT2, FBLN5, FBN2, FBP1, FCER1A, FCN1, FCN3, FGFBP1, FGG, FHL1, FLRT3, FMO2, FMO5, FNDC1, FOLR1, FOS, FOSB, FOXA2, FOXF1, FOXM1, FRY, FSCN1, GADD45B, GAL, GALNT14, GATA6, GCLC, GDF10, GGH, GINS1, GJA4, GJB2, GJB5, GJB6, GKN2, GNG11, GPM6A, GPM6B, GPR15LG, GPR87, GPRC5A, GPX2, GPX3, GREM1, GRIA1, GSTM5, H2BC5, HAS1, HHIP, HLF, HMMR, HOXC13, HOXD10, HOXD11, HPGD, HSD17B6, HSPB8, HYAL1, ID4, IGF2BP3, IGFBP2, IGFBP3, IGSF9, IRF6, ITGA8, ITLN1, ITM2A, JAM2, JAM3, JUP, KCNA5, KCNK1, KCNK3, KCTD1, KDR, KIF11, KIF14, KIF15, KIF23, KIF2C, KIT, KL, KLF4, KLK6, KLK8, KRT13, KRT14, KRT15, KRT16, KRT5, KRT6A, KRT6B, KRT7, LAD1, LDB2, LEPR, LHFPL6, LHX2, LIMCH1, LMO2, LMO3, LMO7, LPL, LRRC32, LRRC36, LRRN3, LY6D, LYPD3, LYZ, MAMDC2, MAOB, MARCO, MCM10, MCM2, MELK, MEOX2, MFAP4, MGLL, MGP, MKI67, MME, MMP1, MMP10, MMP11, MMP12, MMP13, MMP3, MMP9, MSLN, MYH11, MYL9, MYO5C, MYOC, NAPSA, NCAPH, NDC80, NEDD4L, NEK2, NFIB, NHERF1, NME5, NMU, NOSTRIN, NPR1, NR3C2, NR4A1, NR4A2, NR4A3, NTS, NUDT1, NUF2, NUP155, OGN, OIP5, OLR1, OVOL1, PAFAH1B3, PAPSS2, PAX9, PBK, PCDH17, PCDH9, PCLAF, PDE2A, PDE8B, PDK1, PDK4, PDZD2, PEBP4, PECAM1, PFN2, PGC, PGM5, PI3, PID1, PIP5K1B, PITX1, PITX2, PKP1, PLA2G1B, PLAU, PLEKHH2, PLK1, PLOD2, PLPP2, PLPP3, PMAIP1, PMP22, PON3, POSTN, PPBP, PRAME, PRC1, PRELP, PRG4, PTGDS, PTGFRN, PTHLH, PTPRB, PTPRM, PTPRZ1, PTX3, PZP, RAB38, RAD51, RAI2, RAMP2, RAMP3, RASSF2, RCAN2, RFC4, RGN, RGS2, RGS5, RHCG, RNASE4, RND1, RPL39L, RPS6KA2, RRAD, RRM2, S100A2, S100A7, SCARA5, SCEL, SCGB1A1, SCGB3A1, SCGB3A2, SCN7A, SCNN1B, SELE, SELENBP1, SELP, SERPINA1, SERPINB3, SERPINB5, SERPINE2, SFN, SFTPB, SFTPC, SFTPD, SGCA, SGCG, SH3BGRL2, SIAH2, SLC16A1, SLC1A1, SLC26A9, SLC2A1, SLC39A8, SLC4A4, SLC7A5, SLIT2, SLIT3, SNRK, SOD3, SORBS1, SORBS2, SOX4, SPAG6, SPARCL1, SPC25, SPOCK2, SPP1, SPRR1A, SPRR1B, SPRR3, SPTBN1, SRPX, STARD13, STEAP1, STEAP4, SULF1, SUSD2, SYNPO2, TACC1, TAL1, TBX2, TCEAL2, TCF21, TCIM, TEK, TEKT1, TFAP2A, TGFBR2, TGFBR3, THBS2, TIE1, TIMP3, TK1, TLE2, TMEM100, TMEM125, TMEM158, TMEM47, TMOD1, TMPRSS11D, TMPRSS2, TMPRSS4, TNNC1, TNS2, TOP2A, TP63, TPX2, TRIM29, TRIP13, TROAP, TRPC6, TSPAN8, TTN, TYMS, UBE2C, UBE2T, UCHL1, VSIG4, VSNL1, VWF, WFDC1, WFS1, WIF1, ZBTB16, ZWINT
Column: 6860510.f1.docx-0-Name
Caption: Table S1: the gene lists of robust differentially expressed genes. A total of 513 robust DEGs were identified including 220 upregulated and 293 downregulated genes. Table S2: the lists of GO terms for robust differentially expressed genes. Nine hundred and one GO terms were found with q value < 0.05. Table S3: the lists of KEGG terms for robust differentially expressed genes. The KEGG pathway enrichment analysis. Table S4: the cutoff value and the p value of each hub gene for the overall survival of patients. The overall survival rates of LUSC patients were significantly associated with the expression of SPP1, COL7A1, GAL, MSLN, and CHRDL1, but not with JUP  Click here for additional data file

Paper: PMC9388304
